Paper: PMC7413669
Gene lists read by software from the paper's tables and supplementary files (Rummagene). Names were converted to human gene symbols, whatever the organism studied; row order is not kept.

Column: elife-57007-fig4-data2.xlsx-373_DEGs_Lowt_A_vs_Loko_A-GENE_NAME
Caption: identified 373 genes significantly up- or down-regulated with Notch2 loss-of-function (p-value<0.01, Figure 4C–F and **Figure 4—source data 2**)  List of 373 DEGs between Ly6Clo cells isolated from IMQ(Aldara)-treated wt or N2ΔMy mice and used for the analysis in Figure 4C and D, Figure 5A and Supplementary file 2–5
Genes (311): BARD1, NT5DC2, GPR146, PDLIM4, EDNRB, STAB1, OTUD7B, SLC7A5, POU6F1, KIF7, CD244, MAP4K5, AIF1, CLEC2D, GNAQ, ANK2, EPHA4, RPL3L, SLC44A1, TRIM36, RASGEF1B, FCGR1A, CHAF1A, SLC12A7, MCUB, CREB5, MYOF, NACAD, MYRF, LPL, G0S2, PLXND1, CYSLTR1, VCAN, BEND4, PLEKHO1, SH3BP4, ADAM8, PARVB, TMEM176B, IPO4, C1QA, SOX15, GDA, THBS3, H1-5, EVI2A, GGCT, ARSG, CAV2, CCM2, CLMN, SESN3, ABCA6, CTTNBP2NL, MSR1, CCR2, GSR, TMEM140, MYC, ID1, C3AR1, PRAG1, AKAP12, INF2, CAPN5, TMEM86A, CTPS1, TTYH2, KCNJ2, ANXA3, CENPL, ADAP2, RAD1, F13A1, AHNAK, KLRG2, ITSN1, VMAC, CTSL, RAI14, MERTK, TUBB2A, GSTM4, ATF3, ANTXR2, RAB11FIP5, NME1, FRMD4B, BMX, LSR, ADGRG6, PLEKHA6, TARM1, S100A6, TMEM256, P2RY6, S1PR1, ACE, CEP68, ECM1, SLC39A14, AXL, PAFAH1B3, HES1, CD82, CTSC, CEACAM19, TMEM119, NR2F6, PSD3, MAP3K6, ZCCHC24, RND3, GAB1, RGL1, S100A4, PRR5L, RAB7B, PTGS1, JUP, EMP1, PLD3, TLR9, ADAM15, ACVRL1, SLC16A6, CD33, NEMP2, DOK2, CD5L, CLDN20, CRIP2, NAT10, SERPINB8, CMKLR1, DAPK1, NRARP, CD14, NAGA, GALNT9, CALML4, AZIN2, RAB3IL1, IMPDH1, SASH1, STOM, IDH2, LMNA, STEAP3, CASS4, ENTREP3, MTCL2, EMP3, LY86, MPP7, SLAMF9, CCR1, CD274, FGL2, VWA3B, NOTCH1, CKAP4, ACSL3, CDC25B, IRF2BP2, NRP1, CREBL2, TMCC3, RAPH1, KSR1, DNAH12, IKZF3, RASSF2, SMC6, ESPL1, CRIP1, CPNE2, FN1, TIAM2, CYB561, BST1, F5, SULT1A1, S1PR5, CMYA5, MRPL14, PLXNA1, AHRR, SPATA13, FABP4, TREML4, MRC1, GAS7, RNF144B, LGALS1, RNF150, KCTD12, CD200R1, PTPN7, RNF149, MAML2, LTC4S, TNS3, GRK3, SLC25A13, FRMD4A, LY9, C1QB, NOA1, OPHN1, PMS1, RTL5, IL6ST, EPB41L1, ZBTB32, PTAFR, ST6GAL1, BCL2, FAM20C, CDK20, SYNE1, LTB, APEX1, NIBAN2, TBXAS1, CMTM3, DUSP16, SKI, GCNT2, TNFRSF11A, NOL4L, RGS18, CSRP1, ABCA9, OSGIN1, SNX9, TUBA1A, ATRNL1, TMEM121B, RHOC, ANKRD33B, DENND2A, APRT, MITF, COL5A1, SIGLEC1, TLR2, TMEM154, B3GLCT, GNPDA1, ADAMTSL4, TMEM63B, DUSP2, MMP28, S100A10, HIP1R, MMP8, SLC25A27, DHRS3, CD40, CLEC10A, ADA, SCARF2, ENG, MREG, LXN, SLC7A8, LILRA6, VWF, ATL1, SETBP1, SPIC, GLUL, LAIR1, LGALS9, DDHD2, CYFIP2, NOC2L, CD80, ITGB3, C1QC, PAK1, C1RL, C4B, OSCP1, ART3, CD300LG, NR4A1, TAGLN2, RUNX2, TIAM1, SLC2A3, CAPG, EFCAB9, CKB, CLEC7A, SSTR4, IRF4, TAGAP, B3GALNT2, TIMP2, AGPAT3, CCR5, IL31RA, L1CAM, ANG, CYP39A1, TRIM47, IGSF8, MAF

Column: elife-57007-supp5.xlsx-LYVEHIMHCIILOMF_13-PROBE
Caption: or N2ΔMy mice and used for the analysis in Figure 4C and D, Figure **5**  List of the genes enriched in Lyve1hiMHC-IIlo MF gene set from Figure 5A
Genes (74): ANG, OPHN1, ABCA9, GAS7, RNF144B, S1PR1, FRMD4B, ARSG, CLEC10A, CD5L, C1QA, MRC1, GNPDA1, BST1, CD40, CMTM3, GLUL, RGS18, LTC4S, CALML4, AGPAT3, LGALS1, ITSN1, C3AR1, EMP1, ZCCHC24, MSR1, RAB11FIP5, SLC16A6, IMPDH1, IDH2, JUP, CTSC, TIMP2, NRP1, C4B, CMKLR1, CRIP1, MAF, FAM20C, CTSL, SLC7A8, RGL1, ST6GAL1, ENG, SIGLEC1, PTAFR, EMP3, C1QC, ANXA3, SERPINB8, F13A1, PTGS1, DHRS3, DOK2, RHOC, ECM1, CCM2, EPB41L1, CCR1, ADAP2, AHNAK, C1QB, LY9, GDA, STOM, ADAM15, LGALS9, HES1, STEAP3, EDNRB, TBXAS1, PSD3, STAB1
